Gene lists read by software from the paper's tables and supplementary files (Rummagene). Names were converted to human gene symbols, whatever the organism studied; row order is not kept.

Genes (167): ABRAXAS1 APEX1 APLF APTX ATM BABAM2 BARD1 BLM BRCA1 BRCA2 BRIP1 CCNH CDK7 CHD4 CSNK2A1 CSNK2A2 CSNK2B CUL4A DCLRE1C DDB1 DDB2 DNA2 EME1 EP300 ERCC1 ERCC2 ERCC3 ERCC4 ERCC5 ERCC6 ERCC8 EXO1 FANCA FANCC FANCD2 FANCE FANCF FANCG FANCI FANCL FEN1 GEN1 GTF2H1 GTF2H2C GTF2H3 GTF2H4 GTF2H5 H2AX HERC2 HMGB1 HMGN1 KAT5 LIG1 LIG3 LIG4 MAD2L2 MBD4 MDC1 MLH1 MLH3 MNAT1 MPG MRE11 MSH2 MSH3 MSH6 MUS81 MUTYH NBN NEIL1 NEIL2 NEIL3 NHEJ1 NTHL1 OGG1 OTUB1 PALB2 PARP1 PARP3 PCNA PIAS1 PIAS4 PMS1 PMS2 PNKP POLB POLD1 POLD2 POLD3 POLD4 POLE POLE2 POLE3 POLE4 POLH POLL POLM POLR2A POLR2B POLR2C POLR2D POLR2E POLR2F POLR2G POLR2H POLR2I POLR2J POLR2K POLR2L PRKDC PSIP1 RAD23A RAD23B RAD50 RAD51 RAD51AP1 RAD51C RAD52 RAD54B RAD54L RAD54L2 RBBP8 RBX1 REV1 REV3L RFC1 RFC2 RFC3 RFC4 RFC5 RIF1 RMI1 RNF168 RNF20 RNF40 RNF8 RPA1 RPA2 RPA3 RTEL1 SMUG1 SSBP1 TCEA1 TCEA2 TCEA3 TDG TOP3B TP53BP1 TRIP12 UBE2N UBR5 UIMC1 UNG USP1 USP3 WDR48 WRN XAB2 XPA XPC XRCC1 XRCC2 XRCC3 XRCC4 XRCC5 XRCC6 ZNF365
Column: srep34000-s3.xls-Table_S2-Supplementary_Table_S2_DNA_repair_genes_differentially_expressed_between_normal_and_tumour_TCGA_breast_samples
Caption: Supplementary Table S2

Genes (10): ERCC5 FANCA MUTYH PARP3 POLB PSIP1 RAD54B TCEA1 TCEA3 WRN
Column: srep34000.nxml--Gene
Caption: a distance is ≤100 kb (the criterion was chosen according to48). As shown in **Table 5**  TFs with predicted DNA repair targets and ChIP-Seq profiles from ENCODEE2F1MYCTCF7L2CTCFGATA3ZNF217Total

Genes (6): CTCF E2F1 GATA3 MYC TCF7L2 ZNF217
Column: srep34000.nxml--TF
Caption: a distance is ≤100 kb (the criterion was chosen according to48). As shown in **Table 5**  TFs with predicted DNA repair targets and ChIP-Seq profiles from ENCODEE2F1MYCTCF7L2CTCFGATA3ZNF217Total

Genes (147): ABRAXAS1 APEX1 APLF APTX ATM BARD1 BLM BRCA1 BRCA2 BRIP1 CCNH CDK7 CHD4 CSNK2A1 CSNK2A2 CSNK2B CUL4A DDB1 DDB2 DNA2 EME1 EP300 ERCC1 ERCC2 ERCC5 ERCC8 EXO1 FANCA FANCC FANCD2 FANCE FANCF FANCG FANCI FANCL FEN1 GEN1 GTF2H1 GTF2H2C GTF2H3 GTF2H4 H2AX HERC2 HMGN1 KAT5 LIG1 LIG3 LIG4 MAD2L2 MBD4 MDC1 MLH3 MPG MRE11 MSH2 MSH3 MSH6 MUS81 MUTYH NBN NEIL1 NEIL2 NEIL3 NHEJ1 NTHL1 OGG1 OTUB1 PALB2 PARP1 PARP3 PCNA PIAS1 PIAS4 PMS1 PMS2 PNKP POLB POLD1 POLD2 POLD4 POLE POLE2 POLE3 POLH POLL POLM POLR2C POLR2D POLR2F POLR2G POLR2H POLR2I POLR2J POLR2K POLR2L PRKDC PSIP1 RAD23A RAD23B RAD51 RAD51AP1 RAD51C RAD52 RAD54B RAD54L RAD54L2 RBBP8 RBX1 REV1 REV3L RFC1 RFC2 RFC3 RFC4 RFC5 RIF1 RMI1 RNF168 RNF20 RNF40 RNF8 RPA1 RPA3 RTEL1 SMUG1 SSBP1 TCEA1 TCEA3 TDG TRIP12 UBE2N UIMC1 UNG USP1 USP3 WDR48 WRN XAB2 XPA XPC XRCC1 XRCC2 XRCC3 XRCC4 XRCC5 XRCC6 ZNF365
Column: srep34000-s5.xls-Table_S4-Supplementary_Table_S4_TFs_identified_for_each_of_the_149_differentially_expressed_DNA_repair_genes; srep34000-s6.xls-Table_S5-Supplementary_Table_S5_Summary_of_the_Spearman_correlations_of_the_expression_of_a_given_repair_gene_with_the_expression_of_each_of_its_related_TFs
Caption: Supplementary Table S4

Genes (130): ADNP ADNP2 AIRE ARNT2 BATF2 BHLHA15 BHLHE41 BMAL1 BMAL2 CBFB CEBPZ CIC CLOCK CREB3 DBP DEAF1 DLX2 DLX4 DMRTC2 DPF2 E2F5 E2F6 EBF4 EHF ELF1 ELF3 FOXD2 FOXD3 FOXF1 FOXG1 FOXK2 FOXM1 FOXO1 FOXQ1 GABPB1 GATA5 GON4L HAND1 HESX1 HEY2 HEYL HHEX HINFP HLF HNF4A HOXA4 HOXD1 HOXD4 ID1 IKZF5 IRF2 IRX1 KLF5 MEIS1 MLLT1 MLXIPL MNT MSX2 MXD1 MXD4 NFAT5 NFATC2 NFE2L2 NFIX NFYC NR1D1 NR1D2 NR3C2 NR5A2 NSD2 OLIG1 ONECUT1 PBX2 POU3F3 POU6F1 PPARA PPARG PRDM9 PROX1 PTF1A RUNX1 RXRA SCRT2 SIX4 SOX10 SOX6 TCF19 TCF25 TCF3 TCF7 TCF7L1 TCF7L2 TEAD1 TOE1 TP53 TRPS1 TSHZ1 VEZF1 WT1 YY1 ZBTB11 ZBTB14 ZBTB2 ZBTB25 ZBTB39 ZBTB46 ZBTB49 ZHX2 ZKSCAN2 ZNF222 ZNF226 ZNF236 ZNF256 ZNF26 ZNF296 ZNF318 ZNF473 ZNF491 ZNF500 ZNF507 ZNF513 ZNF514 ZNF689 ZNF710 ZNF740 ZNF747 ZNF75A ZNF830 ZNF85 ZSCAN5A
Column: srep34000-s5.xls-Table_S4-Unnamed_1
Caption: Supplementary Table S4

Genes (133): CEBPZ DLX1 DLX6 DMRTA1 DPF1 ELF1 ELK3 ESRRA ESRRB ESRRG ETS2 ETV6 ETV7 FAM170A FOSL1 FOSL2 FOXE3 FOXJ2 FOXM1 FOXO4 GABPB1 GATA3 GATA5 GATA6 GLIS1 GMEB1 GRHL1 HES4 HIF1A HIVEP1 HIVEP3 HMX3 HOMEZ HOXA13 HOXB8 HOXC8 IRX3 JDP2 KLF15 LHX2 LMX1B MEF2B MLLT3 MLXIP MLXIPL MSX2 NFATC3 NFIX NFKB1 NFYC NR1H3 NR1I2 NR1I3 NR2E1 NSD2 ONECUT2 PAX4 PCGF6 POU6F1 PPARD PRDM12 PRDM16 PRDM4 PRDM9 SATB2 SOX12 SP1 TAL2 TBX6 TCF20 TCF25 TFCP2L1 TFDP2 TFEB TGIF1 THRA TLX2 TOE1 TP53 TP73 TSC22D3 UBTF UNCX USF1 VDR VEZF1 YY1 ZBTB22 ZBTB35 ZBTB47 ZFAT ZFP36L1 ZFP36L2 ZFP57 ZNF10 ZNF140 ZNF19 ZNF197 ZNF2 ZNF236 ZNF251 ZNF266 ZNF274 ZNF32 ZNF326 ZNF334 ZNF35 ZNF358 ZNF415 ZNF425 ZNF439 ZNF451 ZNF473 ZNF496 ZNF513 ZNF544 ZNF557 ZNF581 ZNF593 ZNF620 ZNF628 ZNF653 ZNF654 ZNF701 ZNF710 ZNF75D ZNF8 ZNF83 ZNF85 ZSCAN16 ZSCAN20 ZXDA ZZZ3
Column: srep34000-s5.xls-Table_S4-Unnamed_2
Caption: Supplementary Table S4

Genes (142): AHR ATOH7 BACH1 BCL6 CASZ1 CBFB CEBPZ CIC CIZ1 CREB3 CREB3L4 CREBL2 CREBZF CUX2 DMBX1 DMRTA1 DMRTC2 DPRX E2F4 EGR4 EHF EMX1 FOXA3 FOXD4L1 FOXM1 GATA4 GLI2 GLIS2 HDX HESX1 HMX3 HOXC8 HOXD8 HSF2 IFI16 IRX3 ISL1 KLF16 LHX6 MAFF MIXL1 MLXIP MNX1 MSC MYBL2 MYC MYT1L MZF1 NFAT5 NFATC1 NFE2 NFKB1 NPAS1 NR1D2 NR1I2 NSD2 OLIG1 ONECUT1 ONECUT2 PCGF6 PHB2 PHOX2B PKNOX2 POU4F2 PRDM2 PRDM7 PREB RFX4 RUNX1 RXRG SALL3 SALL4 SCRT1 SIX4 SMAD4 TCF19 TCF25 TCF3 TCFL5 TEAD4 TFDP2 TFE3 VAX2 VEZF1 WT1 ZBTB11 ZBTB12 ZBTB18 ZBTB4 ZBTB7A ZFP1 ZFP36L1 ZFP42 ZFP62 ZFX ZKSCAN3 ZKSCAN7 ZNF101 ZNF124 ZNF14 ZNF143 ZNF148 ZNF177 ZNF19 ZNF197 ZNF207 ZNF232 ZNF275 ZNF326 ZNF335 ZNF33A ZNF34 ZNF35 ZNF350 ZNF398 ZNF410 ZNF449 ZNF496 ZNF511 ZNF512 ZNF519 ZNF547 ZNF550 ZNF554 ZNF563 ZNF565 ZNF567 ZNF575 ZNF589 ZNF623 ZNF654 ZNF665 ZNF667 ZNF679 ZNF680 ZNF681 ZNF700 ZNF704 ZNF718 ZNF79 ZSCAN20 ZXDA
Column: srep34000-s5.xls-Table_S4-Unnamed_3
Caption: Supplementary Table S4

Genes (129): ARHGAP35 ASCL2 ATF4 ATF7 BCLAF1 CBFB CEBPZ DACH1 DDIT3 DMRTC2 DRGX E2F6 EPAS1 ETV3 FOSL2 FOXL2 FOXO1 GABPB1 GLIS3 GMEB2 HDX HIF1A HNF4G HOXA4 HOXC5 ID2 IFI16 IKZF2 IRX3 IRX5 LCORL MAFK MEF2A MESP2 MGA MLLT3 MXD3 MXD4 MXI1 MYBL2 MYCL MYT1 NFE2L2 NFX1 NFYB NKRF NR1H2 NR1I3 NR3C2 NRF1 OVOL2 PCGF6 PHB2 PHOX2B POU4F2 POU4F3 PPARA PRDM8 PREB RBPJ RELA RELB RFX2 SALL1 SKOR1 SOX10 SOX11 SP4 STAT1 TEAD4 TFAP4 TFDP2 TFE3 THRA TLX2 UBP1 VAX2 WIZ ZBTB10 ZBTB21 ZBTB38 ZBTB49 ZBTB6 ZBTB9 ZFP62 ZFP69 ZKSCAN5 ZMAT3 ZNF107 ZNF143 ZNF148 ZNF184 ZNF219 ZNF273 ZNF277 ZNF319 ZNF326 ZNF354A ZNF354B ZNF358 ZNF366 ZNF404 ZNF423 ZNF432 ZNF436 ZNF449 ZNF468 ZNF488 ZNF493 ZNF496 ZNF512 ZNF514 ZNF541 ZNF546 ZNF548 ZNF563 ZNF622 ZNF623 ZNF624 ZNF653 ZNF70 ZNF705A ZNF713 ZNF714 ZNF77 ZNF830 ZSCAN21 ZSCAN29 ZXDC
Column: srep34000-s5.xls-Table_S4-Unnamed_4
Caption: Supplementary Table S4

Genes (138): ALX1 ARID3A BARX2 BBX BMAL1 CAMTA2 CEBPA CEBPE CREB3L3 CREBZF CREM DMRTA1 E2F3 EGR3 ESR2 EZH1 EZH2 FOSL2 FOXC1 FOXF1 FOXK2 FOXM1 FOXN2 FOXO4 GABPA GATA6 GLIS3 GMEB2 HES4 HIF1A HNF1A HOXA11 HOXB3 HOXC12 HOXC8 HSF2 IKZF4 IKZF5 ISL2 KLF5 LHX2 LHX5 MSX2 MYC MYCL MYT1 NFIL3 NFYB NR1I3 NR2C1 NR2E1 NR2F6 NSD2 PAX5 PCGF6 POU3F2 POU6F1 POU6F2 REL REST RFXANK RUNX1 SMAD9 SOX9 STAT3 STAT6 TAL1 TBR1 TBX3 TBX6 TCF15 TEF TFAP2C TLX1 TLX3 TOE1 TP73 TRERF1 TSC22D3 TSC22D4 USF2 YBX1 YY2 ZBTB10 ZBTB39 ZBTB4 ZBTB40 ZBTB46 ZBTB47 ZBTB49 ZBTB7B ZNF10 ZNF117 ZNF121 ZNF133 ZNF154 ZNF16 ZNF18 ZNF181 ZNF195 ZNF197 ZNF213 ZNF214 ZNF277 ZNF280C ZNF287 ZNF296 ZNF32 ZNF354B ZNF398 ZNF407 ZNF410 ZNF414 ZNF417 ZNF430 ZNF483 ZNF500 ZNF503 ZNF563 ZNF572 ZNF576 ZNF577 ZNF581 ZNF592 ZNF593 ZNF596 ZNF620 ZNF668 ZNF682 ZNF69 ZNF708 ZNF710 ZNF714 ZNF746 ZNF823 ZSCAN10 ZSCAN21 ZXDC
Column: srep34000-s5.xls-Table_S4-Unnamed_5
Caption: Supplementary Table S4

Genes (128): BARX2 BATF2 BCL6 BCLAF1 CAMTA2 CREB3 CREB3L4 CXXC1 DLX2 DMRTC2 E2F1 E2F5 E2F6 EGR2 ELF4 ETV3 EZH1 EZH2 FOSL2 FOXD2 FOXD3 FOXD4 FOXF2 HIVEP2 HNF1A HNF4G HOXA11 HOXA13 HOXC4 HOXC8 IKZF4 IKZF5 IRF7 KLF2 LMX1A MEF2A MEIS2 MIDEAS MLLT3 MYBL1 NFE2L1 NFE2L2 NFKB1 NPAS2 NR1H3 NR2C1 NSD2 ONECUT1 OVOL2 PAX7 PCGF6 PRDM12 PRDM15 PRDM9 RCOR1 RFX5 SALL3 SCRT1 SIX4 SMAD1 SMAD9 SOX13 SOX4 SP110 SREBF2 TCF19 TCF25 TCF3 TFCP2 TFDP1 TOE1 TSC22D3 TSHZ1 UBP1 YBX1 ZBTB1 ZBTB14 ZBTB22 ZBTB26 ZBTB4 ZBTB47 ZFP36L1 ZFPM1 ZHX1 ZIM3 ZKSCAN5 ZKSCAN8 ZNF114 ZNF189 ZNF236 ZNF292 ZNF322 ZNF354A ZNF404 ZNF407 ZNF415 ZNF444 ZNF451 ZNF467 ZNF473 ZNF488 ZNF503 ZNF514 ZNF518A ZNF519 ZNF541 ZNF562 ZNF563 ZNF577 ZNF581 ZNF613 ZNF646 ZNF662 ZNF705A ZNF71 ZNF711 ZNF714 ZNF740 ZNF747 ZNF77 ZNF771 ZSCAN12 ZSCAN18 ZSCAN25 ZSCAN29 ZSCAN31 ZXDA ZZZ3
Column: srep34000-s5.xls-Table_S4-Unnamed_6
Caption: Supplementary Table S4

Genes (131): ADNP2 ASCL1 BCL6 BCLAF1 CDX1 CEBPB CLOCK DMBX1 DPF1 DPF2 E2F1 E2F3 E2F4 E2F6 E4F1 EMX1 ESR2 ESRRA ETV2 EZH2 FAM170A FOSL1 FOXE3 FOXF1 FOXI1 FOXM1 FOXN3 FOXN4 GABPB1 GMEB1 GMEB2 GRHL1 HAND2 HES1 HES5 HOXB1 HOXC12 IKZF2 IRX6 ISX JUN KLF8 MEOX2 MXI1 MYBL1 MYC NFE2 NFIA NFIC NFRKB NR2C1 OLIG3 PCGF6 PDX1 PKNOX1 PLAGL1 POU1F1 PRDM2 RFX1 RFXANK SATB1 SCRT2 SKI SOX9 SP2 SPIC SREBF2 STAT2 STAT3 STAT5B TCF12 TCF20 TCF7L2 TEAD4 TEF TFDP1 TFDP2 TFDP3 THRB TOE1 TP53 TP73 UBP1 YBX3 YY2 ZBTB10 ZBTB14 ZBTB17 ZBTB22 ZBTB38 ZBTB47 ZFP36L1 ZHX2 ZHX3 ZIM2 ZKSCAN5 ZKSCAN7 ZNF117 ZNF143 ZNF154 ZNF174 ZNF2 ZNF202 ZNF251 ZNF266 ZNF273 ZNF319 ZNF32 ZNF326 ZNF341 ZNF358 ZNF395 ZNF398 ZNF407 ZNF483 ZNF511 ZNF519 ZNF526 ZNF541 ZNF552 ZNF582 ZNF589 ZNF609 ZNF620 ZNF641 ZNF680 ZNF710 ZNF75A ZSCAN29 ZSCAN5A ZXDB
Column: srep34000-s5.xls-Table_S4-Unnamed_7
Caption: Supplementary Table S4

Genes (136): BCL6B BCLAF1 CDC5L CEBPE CIC CIZ1 DMBX1 DMTF1 DRAP1 E2F2 E2F5 EBF4 ELF1 ESRRB EZH2 FOXK2 GABPB1 GLIS3 GSC GSC2 HIVEP2 HNF4G HOXA2 HOXB1 HOXC9 HSF2 HSF4 HSF5 IKZF4 IRX6 KLF6 MEF2A MEIS2 MITF MNT MYBL1 MYNN NFIC NPAS1 NR1I3 NR2C2 NR2E3 NR6A1 PHB2 PITX3 PLAGL2 POU2F1 POU6F2 PRDM4 PREB PRRX2 RCOR1 RFX2 RFXANK RHOXF1 RLF RORA RREB1 RUNX1 RUNX2 SEBOX SOX1 SOX11 SOX14 SP8 TBX4 TFDP2 TFDP3 TLX2 TOE1 TP73 TRERF1 TRPS1 UBP1 VSX1 WIZ WT1 ZBTB2 ZBTB22 ZBTB34 ZBTB40 ZBTB43 ZBTB49 ZBTB7A ZHX1 ZHX3 ZIK1 ZIM2 ZKSCAN7 ZNF107 ZNF114 ZNF117 ZNF142 ZNF143 ZNF155 ZNF165 ZNF177 ZNF200 ZNF202 ZNF207 ZNF213 ZNF22 ZNF229 ZNF248 ZNF276 ZNF280C ZNF285 ZNF317 ZNF319 ZNF32 ZNF341 ZNF35 ZNF354C ZNF366 ZNF407 ZNF415 ZNF479 ZNF488 ZNF502 ZNF513 ZNF514 ZNF544 ZNF557 ZNF562 ZNF573 ZNF586 ZNF628 ZNF679 ZNF706 ZNF740 ZNF749 ZNF750 ZNF93 ZNFX1 ZSCAN29 ZXDC
Column: srep34000-s5.xls-Table_S4-Unnamed_8
Caption: Supplementary Table S4

Genes (137): ATF2 ATF6 BATF2 BBX BCL11A BNC1 CEBPA CEBPB CEBPZ CLOCK CREB1 CREB3 CREBL2 CREBZF CTCF CUX1 CXXC1 DBP DMBX1 DR1 ETV3 EZH1 EZH2 FOSL2 FOXA1 FOXD4L1 FOXL1 GMEB1 HBP1 HOXA11 HOXA3 HOXB3 HOXB9 HOXD9 IFI16 IKZF3 IRF2 IRX3 IRX5 KLF14 KLF15 MAX MESP2 MLXIPL MNT MSC MTF1 MXD3 MXI1 MYCL MYT1 MYT1L NEUROD4 NFATC3 NFYC NPAS1 NR3C2 ONECUT2 OSR1 OSR2 PAX9 PBX2 PDX1 PLAGL2 POU4F2 PRDM15 RBPJL RORA SHOX2 SIX6 SMAD2 SREBF1 ST18 STAT5A STAT5B TAL1 TAL2 TBX20 TCF20 TEAD3 TFAP2C TFAP4 THRA TOE1 TP73 TSC22D4 TSHZ1 YBX1 YY1 ZBTB14 ZBTB34 ZBTB39 ZBTB41 ZBTB48 ZBTB6 ZBTB9 ZFP64 ZKSCAN3 ZKSCAN4 ZKSCAN5 ZNF10 ZNF114 ZNF189 ZNF2 ZNF207 ZNF214 ZNF22 ZNF224 ZNF264 ZNF266 ZNF28 ZNF280C ZNF319 ZNF347 ZNF35 ZNF350 ZNF354A ZNF385D ZNF407 ZNF41 ZNF439 ZNF446 ZNF454 ZNF473 ZNF479 ZNF483 ZNF485 ZNF486 ZNF488 ZNF496 ZNF572 ZNF618 ZNF623 ZNF641 ZNF714 ZNF92 ZSCAN25
Column: srep34000-s5.xls-Table_S4-Unnamed_9
Caption: Supplementary Table S4

Genes (129): ASCL4 ATOH7 BACH2 BBX BCL6 CASZ1 CEBPB CEBPG CEBPZ CIZ1 CLOCK CUX1 DDIT3 DEAF1 DLX4 DMBX1 DRAP1 DRGX E2F1 EHF ELF1 ELK3 ESRRB ETV2 ETV7 EZH2 FOSL1 FOXD2 FOXM1 FOXN3 GABPA GON4L GSC2 GZF1 IRF7 IRX3 ISL1 KLF6 KLF7 KLF8 MAFK MIDEAS MSX1 MXI1 MYBL1 NEUROG1 NEUROG3 NFATC1 NFE2 NFIA NR1I3 NR2F1 NR2F6 ONECUT2 OVOL1 PCGF6 POU2F1 POU4F2 POU6F1 PRDM15 PRDM2 PRDM4 PRDM5 RARA RFX1 RXRA SALL3 SALL4 SIX4 SIX5 SOX2 SOX9 STAT5B TAL2 TBX10 TBX3 TCF19 TCF25 TCF7L2 TEAD2 TFAP2B TFDP2 TGIF1 TRPS1 TSC22D4 TSHZ2 VAX2 VEZF1 ZBTB2 ZBTB39 ZBTB4 ZBTB9 ZFP42 ZFP91 ZFPM2 ZHX3 ZNF18 ZNF200 ZNF232 ZNF235 ZNF25 ZNF268 ZNF273 ZNF280C ZNF282 ZNF34 ZNF382 ZNF415 ZNF514 ZNF519 ZNF530 ZNF540 ZNF571 ZNF572 ZNF577 ZNF592 ZNF610 ZNF618 ZNF648 ZNF664 ZNF665 ZNF668 ZNF681 ZNF695 ZNF718 ZNF75D ZNF76 ZSCAN20 ZSCAN31
Column: srep34000-s5.xls-Table_S4-Unnamed_10
Caption: Supplementary Table S4

Genes (127): ARNT BMAL1 CDX1 CREB3 DMBX1 DMRTA1 DRAP1 E2F1 ELK4 EN2 ESR2 EZH1 EZH2 FOXD2 GMEB1 GSC HIVEP2 HOXC10 HOXC13 HOXC8 HSF1 IRF9 KLF13 KLF3 KLF7 MAFG MEF2D MEOX2 MESP2 MSC MXD3 MYBL1 MYBL2 MYT1L NEUROG3 NFYB NFYC NR2E3 NR2F2 PATZ1 PAX5 PAX9 PCGF6 POU3F2 PPARD PRDM12 PRDM13 PRDM15 PROX1 PROX2 RARA RCOR1 RELB RERE RLF RORC SALL3 SIX5 SKIL SMAD9 SNAPC4 SPDEF STAT3 TBX4 TCF19 TCF3 TFAM TFCP2L1 TFDP1 TLX3 TOE1 TP53 TP73 TSHZ2 YY1 ZBTB10 ZBTB25 ZBTB3 ZBTB37 ZBTB40 ZBTB46 ZBTB47 ZBTB7A ZFP37 ZHX2 ZIC3 ZNF114 ZNF142 ZNF143 ZNF184 ZNF189 ZNF2 ZNF205 ZNF207 ZNF208 ZNF222 ZNF232 ZNF25 ZNF253 ZNF268 ZNF280C ZNF317 ZNF318 ZNF326 ZNF345 ZNF398 ZNF433 ZNF461 ZNF467 ZNF496 ZNF518A ZNF540 ZNF547 ZNF557 ZNF57 ZNF572 ZNF592 ZNF593 ZNF620 ZNF644 ZNF648 ZNF664 ZNF696 ZNF710 ZNF713 ZNF77 ZNF830
Column: srep34000-s5.xls-Table_S4-Unnamed_11
Caption: Supplementary Table S4

Genes (135): ADNP2 AHR ARID3A ATF5 ATF6 BATF2 BMAL2 CDC5L CEBPE CIZ1 CREB1 CREB3L4 CREBL2 CUX1 DACH1 ELF1 ELF2 ELK4 ERF ETV7 FAM170A FEV FOXE1 GATA3 GSX1 HINFP HOXB8 HOXC9 IFI16 KCMF1 KLF15 KLF9 LHX9 MLLT1 MLX MNT MXD3 MYBL2 NFE2 NFIC NFIX NFYB NPAS1 NR2F1 NR2F6 NR3C1 NR3C2 OTP PATZ1 PHOX2B PLAGL2 PPARG PRDM13 PRDM5 PRDM7 RCOR1 REST RFX7 SCRT1 SOX8 SP7 SPI1 STAT3 TBX22 TCF19 TCF7L2 TCFL5 TEF TERB1 TFAP4 TFDP2 THRA THRB TOE1 TP53 TSHZ1 WT1 YY1 ZBED4 ZBTB22 ZBTB35 ZBTB4 ZBTB47 ZBTB49 ZEB1 ZFP57 ZFPM1 ZHX3 ZNF10 ZNF101 ZNF142 ZNF195 ZNF260 ZNF273 ZNF280C ZNF326 ZNF35 ZNF354A ZNF366 ZNF385A ZNF395 ZNF408 ZNF410 ZNF425 ZNF426 ZNF443 ZNF511 ZNF513 ZNF526 ZNF540 ZNF582 ZNF589 ZNF593 ZNF595 ZNF597 ZNF616 ZNF618 ZNF620 ZNF664 ZNF665 ZNF672 ZNF689 ZNF695 ZNF7 ZNF703 ZNF705A ZNF706 ZNF74 ZNF746 ZNF777 ZNF81 ZNF830 ZNF839 ZSCAN29 ZSCAN5A
Column: srep34000-s5.xls-Table_S4-Unnamed_12
Caption: Supplementary Table S4

Genes (124): ASCL1 ATF4 CEBPZ CLOCK CREB1 CREB3 CREBZF DBP DMBX1 DPF1 DR1 E2F5 E2F6 EPAS1 ERG ESRRA ETS2 EZH1 EZH2 FOXD3 FOXE1 FOXN3 FOXP1 GLI2 GMEB1 GMEB2 HOXC5 IRX1 IRX2 IRX5 JUND KLF4 MLX MLXIP MNX1 MXD3 MXD4 MYBL2 NFIC NPAS1 NR1D1 NRL NSD2 OLIG3 OVOL1 PAX9 PCGF6 POU2F1 PRDM1 PRDM15 PRDM7 RBPJ RFX2 RFX3 RFX7 RFXANK SNAPC4 SOX6 SP3 SRF STAT1 STAT5B TCFL5 TFAP2C TFAP4 TP73 TSC22D1 TSHZ1 USF1 VSX1 VSX2 WIZ WT1 ZBED4 ZBTB18 ZBTB25 ZBTB35 ZBTB37 ZBTB46 ZBTB47 ZBTB49 ZBTB9 ZFHX3 ZIC3 ZKSCAN3 ZNF114 ZNF138 ZNF148 ZNF212 ZNF213 ZNF229 ZNF248 ZNF292 ZNF319 ZNF343 ZNF385A ZNF43 ZNF449 ZNF454 ZNF467 ZNF468 ZNF470 ZNF473 ZNF514 ZNF516 ZNF529 ZNF530 ZNF547 ZNF557 ZNF589 ZNF605 ZNF621 ZNF622 ZNF626 ZNF646 ZNF710 ZNF714 ZNF75A ZNF76 ZNF830 ZNF85 ZNF99 ZSCAN22 ZXDC
Column: srep34000-s5.xls-Table_S4-Unnamed_13
Caption: Supplementary Table S4

Genes (127): ARNT ARX ATF6 ATOH7 BARX1 BATF BCLAF1 CAMTA2 CEBPZ CREB3L4 CREBZF DBP DEAF1 DLX3 DMTF1 E2F1 E2F6 ELK1 ELK4 FOXD4 FOXF1 FOXF2 FOXK2 FOXM1 FOXO4 GON4L HEY2 HIC2 HIF1A HIF3A HIVEP1 HOXA1 ID2 IRF1 IRF2 JAZF1 KCMF1 MAFK MXD4 MYBL2 MYT1 NFIL3 NFKB1 NFRKB NKRF NOTO NRL NSD2 OVOL2 PHB2 POU2F2 POU3F4 POU6F1 PRDM9 PRRX2 PTF1A RCOR1 RCOR3 RERE RHOXF1 RREB1 SCRT2 SIX4 SOX7 SP2 SP5 SP8 STAT6 TCF19 TFAM TFE3 TOE1 UBP1 UBTF VEZF1 WT1 ZBTB11 ZBTB33 ZBTB38 ZBTB40 ZBTB47 ZBTB9 ZFP2 ZFP64 ZFX ZIC1 ZNF100 ZNF124 ZNF169 ZNF175 ZNF195 ZNF202 ZNF207 ZNF213 ZNF222 ZNF229 ZNF239 ZNF263 ZNF280A ZNF319 ZNF320 ZNF326 ZNF335 ZNF358 ZNF385D ZNF410 ZNF420 ZNF426 ZNF485 ZNF511 ZNF518A ZNF530 ZNF560 ZNF571 ZNF579 ZNF580 ZNF582 ZNF597 ZNF670 ZNF682 ZNF695 ZNF699 ZNF714 ZNF839 ZSCAN29 ZXDA ZXDB
Column: srep34000-s5.xls-Table_S4-Unnamed_14
Caption: Supplementary Table S4

Genes (128): ALX4 BBX BHLHE40 CDC5L CDX1 CEBPE CEBPZ CIZ1 CREB3L4 CTCFL DMRT1 DPF2 E2F1 E2F5 ELF1 EN1 EOMES EZH2 FOSL1 FOXK2 FOXM1 FOXO4 GABPA HDX HIF1A HIVEP3 HMBOX1 HOMEZ ID1 IKZF2 JDP2 KLF17 LMX1B MAZ MEF2B MEF2D MIER1 MIXL1 MLXIP MNX1 MSX2 MXD3 MXD4 MXI1 MYBL2 NEUROD4 NR0B1 NSD2 OLIG3 PBX2 PCGF6 POU2F1 POU5F1 POU6F2 PROX2 REL RORA RORC SOX11 SP6 TBX18 TBX19 TBX6 TCF19 TCFL5 TFAM TFDP1 TFDP2 THRB TOE1 TRPS1 ZBTB11 ZBTB12 ZBTB21 ZBTB4 ZBTB5 ZBTB6 ZBTB7A ZFP36L2 ZFP91 ZKSCAN5 ZMAT3 ZNF101 ZNF117 ZNF143 ZNF146 ZNF189 ZNF251 ZNF268 ZNF276 ZNF318 ZNF334 ZNF337 ZNF33B ZNF358 ZNF385D ZNF394 ZNF395 ZNF410 ZNF420 ZNF425 ZNF432 ZNF445 ZNF486 ZNF519 ZNF563 ZNF580 ZNF581 ZNF609 ZNF620 ZNF621 ZNF625 ZNF629 ZNF641 ZNF644 ZNF649 ZNF662 ZNF687 ZNF691 ZNF697 ZNF704 ZNF746 ZNF75A ZNF75D ZNF83 ZNF93 ZXDC ZZZ3
Column: srep34000-s5.xls-Table_S4-Unnamed_15
Caption: Supplementary Table S4

Genes (127): AEBP2 AHR ALX1 ATF1 ATOH7 BARX2 BCLAF1 BHLHE40 CEBPE CEBPZ CIZ1 CREB3 DBP DDIT3 DRAP1 E2F3 E2F5 E2F6 ELF4 ESR1 ETV7 EZH2 FOXC2 FOXD4L1 FOXO3 FOXO4 GABPB1 GATA2 GBX1 GFI1B HBP1 HDX HHEX HIF1A HOXA7 HOXD10 INSM1 IRF5 KLF1 KLF6 LYL1 MAFK MAX MEF2C MEF2D MIER3 MLXIP MLXIPL MXD3 MXD4 MYBL2 NEUROG1 NFE2L1 NFX1 NKRF NR1H2 NR1I3 NR2F6 NR3C2 NRL ONECUT1 OTX2 PCGF6 POU2F2 POU5F1 PRDM12 PRDM15 PRDM2 RELA RFXANK RORA RREB1 RUNX3 SIX1 SRF STAT3 STAT5A STAT5B TCF19 TCF3 TEAD1 TFAM TFE3 TOE1 VEZF1 ZBED4 ZBTB22 ZBTB43 ZBTB47 ZBTB49 ZBTB5 ZBTB7A ZFP36L1 ZFP91 ZFX ZHX2 ZNF100 ZNF114 ZNF121 ZNF169 ZNF18 ZNF182 ZNF207 ZNF226 ZNF30 ZNF320 ZNF407 ZNF473 ZNF483 ZNF512 ZNF513 ZNF518A ZNF554 ZNF576 ZNF577 ZNF596 ZNF600 ZNF623 ZNF646 ZNF658 ZNF684 ZNF697 ZNF70 ZNF71 ZNF77 ZNF771 ZSCAN31
Column: srep34000-s5.xls-Table_S4-Unnamed_16
Caption: Supplementary Table S4

Genes (122): ARNT2 BACH2 BATF DDIT3 DRAP1 E2F1 E2F2 E2F6 E4F1 ELK1 EPAS1 ETV3 ETV5 FOXA3 FOXK2 FOXM1 FOXP1 GLI2 GMEB1 HESX1 HIVEP1 HOXA11 HSF1 IRF5 IRX4 KCMF1 KLF5 KLF6 LEF1 MAFG MXI1 MYC MYCL MYT1 NFAT5 NFX1 NFYB NFYC NKRF NR1I3 NR2F2 NR3C2 NRF1 NRL OTX2 PBX3 PCGF6 PHB2 PHF20 POU2F1 PPARA RARA REL RERE RHOXF1 RORA RUNX1 RXRB SKI SOX12 SPDEF TCF19 TCF21 TCFL5 TSC22D1 UBP1 VENTX WIZ ZBTB11 ZBTB17 ZBTB22 ZBTB26 ZBTB4 ZBTB40 ZBTB41 ZBTB43 ZFP36L1 ZFP91 ZHX2 ZKSCAN5 ZMAT3 ZNF100 ZNF101 ZNF133 ZNF146 ZNF18 ZNF205 ZNF224 ZNF26 ZNF260 ZNF267 ZNF277 ZNF280C ZNF281 ZNF318 ZNF319 ZNF326 ZNF333 ZNF33B ZNF354B ZNF366 ZNF444 ZNF460 ZNF473 ZNF474 ZNF479 ZNF513 ZNF562 ZNF582 ZNF585B ZNF592 ZNF595 ZNF620 ZNF622 ZNF669 ZNF695 ZNF697 ZNF704 ZNF77 ZNF85 ZSCAN10 ZSCAN31
Column: srep34000-s5.xls-Table_S4-Unnamed_17
Caption: Supplementary Table S4

Genes (122): ATF2 BHLHA15 CEBPZ CTCFL CXXC1 DDIT3 DMRTC2 E2F6 ELF1 EPAS1 ETV6 EZH2 FOSL2 FOXA1 FOXE1 FOXG1 FOXK2 FOXM1 FOXN3 FOXO4 GLI2 HDX HES2 HES7 HESX1 HIF3A HINFP HNF4G HOXB13 HOXB9 IKZF5 INSM1 KLF15 LBX2 LHX6 MAFG MIER3 MLXIPL MSX2 MXD3 MYB MYBL2 NFATC3 NFYB NOTO NR2C1 NSD2 OSR2 PHOX2A PLAGL2 POU1F1 POU2F1 POU4F2 PRDM12 PRDM5 PREB PROX1 RBPJ RCOR3 RFX1 RFX7 SKI SMAD5 SOX13 SOX9 SP110 SPDEF SPIC ST18 TBX20 TBX4 TCF25 TFAP2B TFDP3 TFEB YBX1 ZBTB11 ZBTB22 ZBTB47 ZBTB6 ZFHX4 ZFP14 ZFP36L1 ZFP36L2 ZFP69B ZFP91 ZKSCAN7 ZKSCAN8 ZNF117 ZNF148 ZNF23 ZNF257 ZNF266 ZNF275 ZNF277 ZNF302 ZNF350 ZNF358 ZNF394 ZNF395 ZNF414 ZNF467 ZNF497 ZNF502 ZNF511 ZNF512 ZNF521 ZNF530 ZNF564 ZNF580 ZNF589 ZNF596 ZNF669 ZNF688 ZNF692 ZNF699 ZNF701 ZNF714 ZNF747 ZNF75D ZSCAN20 ZSCAN23
Column: srep34000-s5.xls-Table_S4-Unnamed_18
Caption: Supplementary Table S4

Genes (118): ATF2 BCL6B CASZ1 CEBPG CEBPZ CIC CREB3L4 CREBZF CREM CTCFL DBP DPF1 E2F1 E2F3 ELF3 ELF4 ETV5 EZH1 FOXA3 FOXD3 FOXJ2 FOXM1 GON4L GZF1 HESX1 HEYL HIF1A HNF1A HOXC13 IKZF2 IKZF3 KLF7 MAFK MEF2A MGA MLX MLXIP MNX1 MTF1 MXD3 MYB MYBL1 MYBL2 MYC NFATC3 NFATC4 NFIA NFX1 NR2E1 ONECUT1 PCGF6 PHF20 PHOX2A PITX3 PPARA PRDM6 PRDM7 RCOR1 RUNX1 SOX13 SOX14 SP110 SP3 STAT6 TBX1 TBX2 TCF19 TEAD1 TFEB TOE1 TP73 TSHZ3 VENTX YY1 ZBTB18 ZEB2 ZFP36L1 ZFP69B ZFX ZKSCAN4 ZNF175 ZNF18 ZNF251 ZNF260 ZNF280D ZNF292 ZNF3 ZNF318 ZNF32 ZNF326 ZNF343 ZNF35 ZNF354A ZNF394 ZNF408 ZNF426 ZNF430 ZNF436 ZNF467 ZNF48 ZNF500 ZNF511 ZNF513 ZNF547 ZNF565 ZNF574 ZNF593 ZNF609 ZNF618 ZNF627 ZNF652 ZNF689 ZNF71 ZNF721 ZNF750 ZNF80 ZNF93 ZSCAN31
Column: srep34000-s5.xls-Table_S4-Unnamed_19
Caption: Supplementary Table S4

Genes (120): ADNP2 BCLAF1 CASZ1 CDX4 CEBPZ CIZ1 CREB3 DMBX1 DMTF1 E2F1 E2F6 EHF EMX1 ETV2 EVX2 EZH1 EZH2 FOXM1 FOXP1 GATA5 GBX2 HESX1 HIVEP2 HOXC13 HOXC9 IKZF5 IRF9 KCMF1 KLF12 MEF2D MYBL2 MYT1L NFE2 NFRKB NFYB ONECUT1 PBX2 PKNOX2 POU4F1 POU6F1 PRDM2 PROX1 PROX2 RARG RAX RFX2 RFXANK RORB RUNX2 SCRT2 SIM2 SKI SPDEF STAT5A STAT5B STAT6 TBR1 TBX18 TCF19 TCF3 TCF7L1 TEAD4 TFAM TFAP4 TOE1 TP53 TP63 TP73 UBTF WIZ WT1 YY1 ZBTB10 ZBTB2 ZBTB26 ZBTB3 ZBTB40 ZBTB46 ZBTB47 ZBTB49 ZFP36L1 ZFP42 ZKSCAN2 ZNF146 ZNF184 ZNF19 ZNF214 ZNF239 ZNF320 ZNF337 ZNF33B ZNF404 ZNF461 ZNF468 ZNF473 ZNF479 ZNF496 ZNF500 ZNF511 ZNF512 ZNF513 ZNF519 ZNF527 ZNF540 ZNF572 ZNF592 ZNF593 ZNF618 ZNF620 ZNF623 ZNF681 ZNF687 ZNF688 ZNF691 ZNF695 ZNF711 ZNF74 ZNF76 ZNF777 ZXDC
Column: srep34000-s5.xls-Table_S4-Unnamed_20
Caption: Supplementary Table S4

Genes (119): BBX BHLHA15 CAMTA2 CLOCK CREB3L4 CREB5 CREM DMRTA2 DMTF1 DR1 E2F1 E2F4 EBF4 EHF EOMES ESR2 ETV2 EZH1 FOXD2 FOXD4L1 FOXE3 FOXJ2 FOXM1 FOXN1 GLI1 GLIS2 GRHL2 GZF1 HAND1 HIVEP2 HNF1A HOXA13 HOXC8 IRF3 KLF7 MAFF MEF2C MLX MTF1 MXD3 MYC NFKB1 NR1I3 NSD2 OTP OVOL1 PLAGL2 PRDM12 PRDM2 RFX1 RXRB SIX4 SNAPC4 SOX4 SP4 TAL2 TBX19 TBX3 TCF12 TCF19 TCF7L2 TFAP2B TLX1 TP53 TP73 TRPS1 TSHZ2 USF2 ZBED4 ZBTB1 ZBTB38 ZBTB4 ZBTB47 ZBTB48 ZFP91 ZFX ZIC3 ZNF114 ZNF140 ZNF16 ZNF165 ZNF18 ZNF181 ZNF182 ZNF189 ZNF197 ZNF202 ZNF213 ZNF280A ZNF280C ZNF32 ZNF335 ZNF35 ZNF350 ZNF385A ZNF445 ZNF454 ZNF500 ZNF510 ZNF550 ZNF552 ZNF560 ZNF584 ZNF593 ZNF595 ZNF596 ZNF613 ZNF622 ZNF646 ZNF653 ZNF662 ZNF664 ZNF669 ZNF710 ZNF77 ZNF93 ZNFX1 ZSCAN16 ZXDA
Column: srep34000-s5.xls-Table_S4-Unnamed_21
Caption: Supplementary Table S4

Genes (107): ADNP2 BCLAF1 BMAL1 BMP2 BNC2 CBFB CEBPB CEBPG CREB1 CREB3L4 CTCF CXXC1 DMBX1 DRAP1 E4F1 ELK4 EPAS1 FOXD3 FOXJ2 FOXO3 FOXO4 GBX1 GZF1 HDX HESX1 HIVEP2 IRX2 IRX5 MAFA MAFB MAZ MEIS3 MITF MLXIP MXD3 MYBL2 MYCL NFATC3 NFRKB NPAS4 NR1D2 NR2F6 NRL NSD2 PAX2 PAX7 POU2F1 PROX2 SOX18 SOX4 STAT1 TBX15 TBX6 TCF15 TCF19 TFAP4 TOE1 TP73 UBP1 USF1 YY1 ZBTB10 ZBTB17 ZBTB41 ZBTB43 ZFP37 ZFP62 ZFP91 ZFX ZHX2 ZKSCAN2 ZNF169 ZNF184 ZNF195 ZNF219 ZNF239 ZNF24 ZNF274 ZNF337 ZNF35 ZNF354A ZNF354B ZNF396 ZNF414 ZNF462 ZNF480 ZNF507 ZNF510 ZNF511 ZNF513 ZNF530 ZNF555 ZNF577 ZNF600 ZNF606 ZNF622 ZNF629 ZNF668 ZNF687 ZNF689 ZNF69 ZNF696 ZNF705A ZNF771 ZNF839 ZSCAN20 ZSCAN29
Column: srep34000-s5.xls-Table_S4-Unnamed_22
Caption: Supplementary Table S4

Genes (106): ATF2 BCL11A BNC1 CAMTA2 CEBPA CREBL2 CREBZF CTCF E2F3 ELF3 ELF4 FOXA2 FOXC1 FOXG1 FOXH1 FOXM1 GABPA GATA6 GRHL2 GSC2 HDX HOXA13 HOXB4 HOXD11 HOXD8 ID3 IKZF4 INSM1 IRF6 KLF10 KLF13 MLXIP MLXIPL NEUROD1 NFAT5 NFATC4 NFIX NPAS1 NR1I3 NR2C1 OVOL2 PAWR PAX3 PCGF6 PHB2 PITX3 POU1F1 POU2F1 POU3F2 PRDM15 RELA RLF RORA RORC RREB1 SCRT1 SIX2 SPIC SREBF2 TBR1 TCF19 TCF21 TSHZ1 WT1 YY1 ZBTB1 ZBTB35 ZBTB49 ZFAT ZIC5 ZNF182 ZNF189 ZNF207 ZNF215 ZNF22 ZNF248 ZNF273 ZNF276 ZNF277 ZNF319 ZNF326 ZNF333 ZNF34 ZNF37A ZNF384 ZNF395 ZNF408 ZNF41 ZNF410 ZNF426 ZNF446 ZNF473 ZNF573 ZNF581 ZNF641 ZNF658 ZNF665 ZNF672 ZNF692 ZNF703 ZNF77 ZNF777 ZNF823 ZNF85 ZNF91 ZSCAN32
Column: srep34000-s5.xls-Table_S4-Unnamed_23
Caption: Supplementary Table S4

Genes (100): ATF4 BATF BCL11A BHLHE41 CAMTA1 CASZ1 CEBPZ CREB1 DLX4 DMTF1 E2F1 EHF ELK1 ELK4 EZH2 FAM170A FOXD3 FOXO4 GON4L HES5 IRX2 KLF7 LHX4 MEIS3 MLXIP MNT MXD1 MXD4 MYCL MYF5 NEUROG1 NFIA NFKB1 NFYB NKRF NR2C1 OTP PHB2 POU2F1 RCOR3 RFX1 RFX5 RHOXF1 RREB1 SALL2 SOX12 SOX3 STAT5B TAL1 TSHZ1 TUB UBTF USF1 YY1 ZBTB14 ZBTB2 ZBTB38 ZBTB4 ZBTB43 ZBTB47 ZBTB9 ZFP36L2 ZFP91 ZHX3 ZKSCAN5 ZKSCAN8 ZNF182 ZNF197 ZNF200 ZNF212 ZNF28 ZNF280D ZNF319 ZNF32 ZNF326 ZNF394 ZNF398 ZNF41 ZNF410 ZNF426 ZNF467 ZNF503 ZNF540 ZNF541 ZNF584 ZNF620 ZNF623 ZNF652 ZNF682 ZNF691 ZNF696 ZNF700 ZNF706 ZNF71 ZNF714 ZNF761 ZNF875 ZNF90 ZSCAN16 ZSCAN31
Column: srep34000-s5.xls-Table_S4-Unnamed_24
Caption: Supplementary Table S4

Genes (105): BACH1 BMAL2 CEBPZ CREB3L4 CREBZF DMRT3 DRAP1 E2F1 ELF3 ELK1 EZH2 FOXI1 FOXM1 FOXN2 GABPB1 GATA4 GRHL2 HIF1A HINFP IRF6 IRX4 ISX JAZF1 KLF8 MAEL MAFG MAZ MEIS1 MIER3 MITF MLXIPL MNT MXD1 MXD3 MYBL2 NFE2 NFYB NPAS1 NPAS2 PCGF6 PHF20 PHOX2A POU2F1 POU6F1 RARG SATB1 SATB2 SIX4 SNAPC4 SOX13 SOX6 SP4 SPIB SREBF2 STAT3 STAT5B TBX3 TFCP2 TFEC TSC22D1 ZBTB47 ZBTB48 ZBTB9 ZEB2 ZFP14 ZFP2 ZFP57 ZMAT3 ZNF100 ZNF117 ZNF205 ZNF217 ZNF219 ZNF239 ZNF25 ZNF257 ZNF276 ZNF284 ZNF296 ZNF317 ZNF320 ZNF354B ZNF394 ZNF410 ZNF443 ZNF445 ZNF514 ZNF516 ZNF526 ZNF575 ZNF581 ZNF583 ZNF609 ZNF624 ZNF641 ZNF644 ZNF662 ZNF672 ZNF697 ZNF70 ZNF704 ZNF830 ZNF839 ZNFX1 ZSCAN21
Column: srep34000-s5.xls-Table_S4-Unnamed_25
Caption: Supplementary Table S4

Paper: PMC5036051 (part 1 of 2)
